Paper: PMC6389943
Gene lists read by software from the paper's tables and supplementary files (Rummagene). Names were converted to human gene symbols, whatever the organism studied; row order is not kept.

Column: 41598_2019_39228_MOESM1_ESM.docx-2-symbol
Caption: was excluded due to lower quantitative QC scores after a MetaQC analysis (Supplementary Table **S1**)  Supplementary materials
Genes (188): ALDH1A1, PSMC4, RAI14, FAM50A, IRAK1, COL3A1, TUBA1B, PMEPA1, FN1, DKC1, COL5A2, ADTRP, PSMA7, AKR7A3, SLC7A8, ELAPOR1, LGALS1, TMSB10, RCN1, S100A10, UCK2, SPARC, NNMT, MT1X, SSB, DAP3, PSMD2, VCAN, GRN, TUBA1C, GPNMB, LMNB2, SNRPD1, EIF3B, SNRPB, DPT, CYB5R1, GTPBP4, IFITM1, PSMB3, KLK11, PPRC1, HSPH1, MCM2, TFF1, ADAM28, CTSB, CCT6A, ZYX, ATIC, PRPF4, PGC, MMD, CA2, APOE, ADAR, PSMB4, HEATR1, AZGP1, APMAP, THBS2, CCT2, KCNQ1, GLA, SERPINH1, TBCB, KCNE2, TPX2, PLXNA1, COL18A1, PDIA2, PKM, CSE1L, XYLT2, DDX27, LIPF, MT1G, PEA15, CTPS1, MDK, FCER1G, LPCAT1, FAM174B, PON2, ALDH3A1, MCM3, GPRC5C, BID, CHGA, UBE2C, TGFBI, CTSC, COL1A2, MAPRE1, LDHA, CDC25B, PLAU, PSCA, SLC20A1, EIF6, ENO1, MCM7, PLOD1, CA9, GGCT, ADCY3, ATP4B, DGKD, CKB, COL5A1, UBL3, ADA, FCGR2A, MXRA5, DNMT1, CD9, PTPN12, ARPC1B, GPRC5A, CAMK2N1, TYROBP, NUP107, EBNA1BP2, MT1E, ALDH6A1, POLR1C, LY6E, GLUL, PRMT1, GRINA, MAL, HPGD, SMC4, AP2S1, BGN, SLC52A2, TUBB, RAE1, IFITM2, THY1, TPD52L2, RAB31, SLC16A3, PRC1, SULF1, COL1A1, SIDT2, CKS2, AKR1B10, NAT10, IL32, FXYD5, PSMD14, CDH11, CEBPB, PDGFRB, CCT3, COL4A1, CBX3, LPGAT1, SULT1C2, LTF, TIMP1, PFDN2, CLDN7, FMO5, CBFB, COL4A2, PLOD3, PBLD, BCAP31, ECI2, PODXL, ATP4A, MPC1, CTSA, COL6A3, SELENBP1, TFF2, MIF, IGFBP7, STX12, GKN1, ATP1B3, PXMP2, ANXA10, ADRM1, TMT1A
